Paper: PMC7173962
Source: Rummagene, which extracts columns of genes from supplementary tables. Genes are given as human symbols even where the study used another organism, and not in the table's order.

Column: elife-53580-supp1.docx-0-Protein
Caption: (h) (Left) Mean diameter analysis revealing size differences among the proteins in panel (g). **Supplementary file 1**  Supplementary table 1.Radial and longitudinal positions of DAP and sDAP proteins. The positions of DAP and sDAP proteins from dSTORM images (relative to the DAP protein SCLT1) in the present study and our previous work (Yang et al., 2018). Supplementary table 2. Primary antibodies used in immunofluorescent staining. Summarized information on the sources, immunogens, and conditions of the primary antibodies used in the present study
Genes (9): CCDC68 CEP128 CEP164 CEP170 CEP83 CEP89 FBF1 ODF2 SCLT1
